Paper: PMC10951222 (part 1 of 2)
Source: Rummagene, which extracts columns of genes from supplementary tables. Genes are given as human symbols even where the study used another organism, and not in the table's order.

Column: 41467_2024_45835_MOESM7_ESM.xlsx-Mutation_calls_-_WES-HGNC_EnsemblGeneID
Genes (2232): A1CF, AACS, ABCA10, ABCA12, ABCA13, ABCA3, ABCA4, ABCA5, ABCA6, ABCA7, ABCA9, ABCB1, ABCB6, ABCB9, ABCC3, ABCC4, ABCC5, ABCC6, ABCD4, ABCF1, ABCG2, ABHD16B, ABI3BP, ABLIM1, ABLIM3, ABO, ABTB1, ABTB2, ACAD9, ACADS, ACADVL, ACAN, ACAP3, ACAT1, ACCS, ACHE, ACKR3, ACOX2, ACP2, ACSL1, ACSL5, ACSM2B, ACSS1, ACSS2, ACTA1, ACTB, ADA, ADAD1, ADAM11, ADAM15, ADAM17, ADAM18, ADAM22, ADAM23, ADAM28, ADAM29, ADAM7, ADAMTS1, ADAMTS18, ADAMTS2, ADAMTS7, ADAMTS8, ADAMTS9, ADARB2, ADCY3, ADCY8, ADD1, ADGB, ADGRA1, ADGRA3, ADGRB1, ADGRB2, ADGRD1, ADGRF3, ADGRG3, ADGRG6, ADGRV1, ADH6, ADHFE1, ADRA1A, ADRA1D, AEBP2, AFDN, AFF3, AFG2A, AGAP1, AGAP2, AGL, AGPAT4, AHCTF1, AHI1, AHNAK, AHNAK2, AHRR, AIRE, AJAP1, AJM1, AKAP12, AKT1, AKT3, ALCAM, ALDH1L1, ALDOB, ALMS1, ALPK3, ALS2, ALX4, AMACR, AMBRA1, AMPD1, AMPD2, ANAPC4, ANK1, ANK3, ANKFN1, ANKHD1, ANKLE2, ANKRD12, ANKRD17, ANKRD18B, ANKRD28, ANKRD30B, ANKRD31, ANKRD35, ANKRD36, ANKRD65, ANKRD66, ANKS6, ANLN, ANO3, ANO4, AOAH, AP1B1, AP2B1, AP2M1, AP5Z1, APBA1, APBB2, APC, APOB, APOBEC3B, APOE, APOL4, ARAP1, ARAP3, ARF3, ARFGAP1, ARFGAP3, ARHGAP10, ARHGAP12, ARHGAP18, ARHGAP24, ARHGAP29, ARHGEF10, ARHGEF15, ARHGEF25, ARHGEF28, ARHGEF4, ARID1A, ARID2, ARL11, ARMH4, ARSA, ART5, ASAP3, ASB1, ASB18, ASCC2, ASCC3, ASCL4, ASGR2, ASH1L, ASTN1, ASTN2, ASXL1, ATAD2, ATAD5, ATG13, ATIC, ATP10B, ATP2A1, ATP2B4, ATP2C2, ATP4A, ATP6V0A2, ATP6V0A4, ATP6V0E2, ATP6V1E1, ATP6V1G1, ATP8B2, ATRN, ATXN3, AUTS2, AVPR1B, AXIN1, AXIN2, B4GALNT1, B4GALNT2, B4GALNT4, B4GALT3, B4GALT6, BAAT, BAG1, BATF2, BAX, BAZ1A, BCAS3, BCAS4, BCHE, BCL11A, BCR, BDP1, BEST1, BEST2, BEST3, BEST4, BET1, BIN1, BIN3, BIRC2, BIRC5, BIRC6, BLNK, BMERB1, BMP1, BMPER, BOC, BPIFB2, BPTF, BRAF, BRAP, BRCA2, BRD2, BRD8, BRD9, BRF1, BRWD1, BSN, BSPRY, BTD, BTF3, BTNL9, BUB3, C10orf71, C11orf16, C11orf96, C12orf56, C12orf57, C19orf12, C19orf67, C1QC, C1QTNF1, C1S, C1orf35, C1orf50, C1orf94, C22orf23, C2CD5, C5orf52, C6, C6orf120, C6orf15, C6orf58, C8orf34, C9orf57, C9orf78, CAB39, CABLES2, CACFD1, CACNA1A, CACNA1C, CACNA1G, CACNA1I, CACNA1S, CACNA2D1, CACNA2D3, CACNB2, CACNB4, CACNG3, CACUL1, CADM3, CADPS, CALN1, CAMK4, CAND2, CAPN15, CAPNS1, CARD11, CARD9, CASP8, CASP8AP2, CATSPERB, CATSPERG, CAVIN3, CBFB, CBL, CBS, CBX2, CC2D1B, CCDC110, CCDC134, CCDC141, CCDC158, CCDC178, CCDC28B, CCDC69, CCDC77, CCDC8, CCDC83, CCDC85A, CCDC92, CCER1, CCL21, CCM2L, CCN2, CCN4, CCNJL, CCNL2, CCNT2, CCR10, CCR6, CCS, CCT3, CD101, CD180, CD1E, CD244, CD46, CD52, CD55, CD5L, CD8A, CD9, CDC14B, CDC20B, CDC25C, CDC37L1, CDC42BPA, CDC45, CDCA4, CDH1, CDH10, CDH18, CDH23, CDH24, CDH5, CDH6, CDHR4, CDK12, CDK13, CDK18, CDK2AP2, CDK5R1, CDK5RAP2, CDK7, CDKL3, CDKN1A, CDKN1B, CDKN2A, CDON, CDX1, CEACAM16, CECR2, CELA2A, CELF2, CELSR1, CEMIP2, CENPF, CENPV, CEP112, CEP350, CEP97, CERS2, CES1, CFAP107, CFAP20DC, CFAP418, CFAP91, CFAP92, CFLAR, CFTR, CGN, CGNL1, CGRRF1, CHADL, CHD1L, CHD3, CHD5, CHD6, CHDH, CHL1, CHMP1B, CHN1, CHPF2, CHRM5, CHRNA4, CHRNB3, CHST15, CHST6, CHSY3, CHTF18, CIAO3, CIBAR1, CILK1, CIMAP1B, CIP2A, CIRSR, CKM, CLCF1, CLCN3, CLCN7, CLCNKB, CLDN19, CLDN5, CLEC4F, CLEC7A, CLIP2, CLMN, CLN3, CLNK, CLP1, CLTCL1, CMIP, CMKLR1, CMYA5, CNDP2, CNGB1, CNOT10, CNOT12, CNOT3, CNR1, CNST, CNTD1, CNTLN, CNTN4, CNTNAP2, CNTRL, COBL, COCH, COG2, COL11A1, COL11A2, COL12A1, COL14A1, COL16A1, COL17A1, COL1A1, COL1A2, COL24A1, COL26A1, COL27A1, COL2A1, COL3A1, COL4A1, COL4A2, COL4A3, COL4A4, COL5A1, COL5A2, COL6A1, COL6A3, COL6A5, COL7A1, COL9A1, COL9A3, COLEC11, COLEC12, COMMD1, COP1, COPA, COPS3, CORO2B, COXFA4L3, CP, CPAMD8, CPB2, CPNE7, CPXM1, CRAMP1, CRAT, CRB1, CREB5, CRIP2, CROCC, CRP, CRY1, CSF1R, CSF2RB, CSMD1, CSMD2, CSMD3, CSPG4, CST4, CST9, CTBP2, CTDP1, CTF1, CTNNA2, CTNNB1, CTNS, CTTN, CUBN, CUL9, CUX2, CWF19L2, CX3CR1, CXXC1, CYB5R3, CYP11B1, CYP19A1, CYP24A1, CYP2A7, CYP2R1, CYP2U1, CYP2W1, CYP3A43, CYP3A5, CYP4F11, CYP4V2, CYTH1, CZIB, DALRD3, DAW1, DBN1, DBP, DBR1, DCC, DCDC1, DCDC2, DCLRE1C, DCP1B, DCTN1, DDAH1, DDC, DDR1, DDX11, DDX39B, DDX5, DDX55, DDX60, DEFA5, DEFB112, DENND2A, DENND4C, DENND5A, DENND5B, DGAT1, DHCR24, DHPS, DHRS4, DHTKD1, DHX58, DIABLO, DIP2A, DIP2B, DIP2C, DIS3L2, DISC1, DISP1, DISP2, DLEC1, DLGAP2, DLGAP3, DMRTB1, DMWD, DMXL1, DMXL2, DNAAF19, DNAH10, DNAH12, DNAH14, DNAH17, DNAH3, DNAH5, DNAH9, DNAJC16, DNAJC2, DNAJC6, DNASE2B, DNPH1, DOCK1, DOCK2, DOCK5, DOP1A, DPP3, DPP7, DPP8, DPP9, DPPA5, DPY19L1, DPYD, DPYSL2, DRC1, DRC2, DRD4, DROSHA, DSCAM, DSG4, DSP, DST, DTNBP1, DUSP13B, DUSP15, DVL1, DYRK4, DZANK1, E2F2, E2F8, EBF1, EDEM3, EEF1AKMT2, EEF1AKMT3, EEF1E1, EFCAB11, EFCC1, EFEMP2, EFHC1, EFS, EGLN2, EHD2, EHD4, EIF3L, EIF4ENIF1, EIF4G2, EIF4G3, ELANE, ELF3, ELFN1, ELL3, ELMO1, ELMO3, ELOVL1, ELP2, EML6, ENAH, ENO3, ENPP1, ENTPD7, EPB41L1, EPB41L4B, EPC2, EPHA8, EPHB6, EPHX2, EPS15, ERBB4, ERCC6, ERG, ERLIN2, ERVFRD-1, ESPL1, ESPN, ESPNL, ESR1, ESRP1, ETFA, ETV3L, ETV5, EVC, EVC2, EVX2, EXOC3, EXTL3, EYS, F13A1, F13B, F2, FAM114A1, FAM117B, FAM135A, FAM135B, FAM13A, FAM13B, FAM161A, FAM171A1, FAM177B, FAM178B, FAM184A, FAM186A, FAM194C, FAM20A, FAM220A, FAM221A, FAM227A, FAP, FARSA, FARSB, FAS, FASLG, FASN, FASTK, FASTKD4, FAT1, FAT2, FAT3, FBLN1, FBRS, FBRSL1, FBXL16, FBXL19, FBXL2, FBXL5, FBXO4, FBXO48, FBXW5, FCRL2, FETUB, FEZ1, FEZ2, FGD5, FGF14, FGFR1, FGFR2, FGFR3, FHIP2A, FHIP2B, FIGLA, FIGN, FLG, FLG2, FLNB, FLOT1, FLRT3, FMN2, FMO5, FN1, FNDC1, FOLR2, FOSL2, FOXA1, FOXB2, FOXD2, FOXD3, FOXG1, FOXK1, FOXM1, FOXN3, FOXN4, FOXO1, FRAS1, FREM2, FREM3, FRMD4B, FRMPD1, FSCN2, FSIP1, FTCD, FYB1, FZD3, FZD9, G2E3, GABRA5, GABRB1, GABRB3, GAD2, GAL, GALC, GALNT11, GALNT2, GALNT3, GAP43, GARIN1B, GARS1, GATA3, GATAD1, GEMIN5, GFRA1, GGCX, GGT5, GHRHR, GIMAP6, GIMAP8, GINS4, GLB1L2, GLI2, GLI3, GLRA1, GLRB, GLUD1, GMNN, GNAI2, GNAT1, GNPTG, GOLGA2, GOLGA3, GOLGA6L2, GOLGA6L7, GOLGA8Q, GOLGB1, GOLM2, GON4L, GORAB, GPA33, GPAT2, GPATCH2, GPD2, GPHN, GPR132, GPR135, GPR137B, GPR150, GPR176, GPR35, GPR39, GPT, GRAP2, GRB7, GREB1, GRHL2, GRID2IP, GRIK3, GRIK5, GRIN2C, GRIN3A, GRIN3B, GRK6, GRM4, GRM7, GSAP, GSC2, GSDMC, GSN, GSS, GSTA2, GSTA4, GSTCD, GSX2, GUF1, GZMA, H3-3A, H3C4, HACD2, HACL1, HAO2, HAVCR1, HBB, HCK, HCLS1, HCN1, HCN4, HDAC2, HDAC9, HDHD5, HEATR4, HECTD1, HECTD2, HECW1, HELLS, HERC2, HERC4, HERC6, HIP1, HK2, HK3, HLA-DPB1, HLA-DQB2, HMCN1, HMGB2, HMGB4, HMGXB3, HMX2, HNF1A, HNRNPC, HOXA11, HOXA3, HPCA, HPS3, HPS6, HRH1, HRNR, HS3ST2, HSF1, HSPA12B, HSPA1L, HSPA2, HSPB1, HSPG2, HTR3D, HTT, HYCC1, HYOU1, ICAM2, IDUA, IFNGR2, IFT140, IFT25, IFT56, IGDCC4, IGF2, IGFALS, IGFBP7, IGFN1, IGIP, IGSF10, IHH, IHO1, IL12A, IL17D, IL18R1, IL31RA, IL4R, IL5RA, IL6ST, ILF2, ILKAP, IMMP2L, IMPA2, IMPDH2, IMPG2, INAVA, INHBA, INPP5A, INPP5D, INPPL1, INSIG1, INTS6, INTS8, INVS, IPMK, IPO13, IPO7, IQGAP1, IQGAP2, IQSEC3, IRAG1, IRAG2, IRAK2, IRAK3, IREB2, IRF6, IRF8, IRX4, IRX5, ISLR2, ITGA10, ITGA3, ITGA4, ITGAV, ITGB4, ITGB5, ITIH5, ITLN1, ITPRID2, ITPRIPL1, ITPRIPL2, JAK1, JAK3, JAKMIP1, JMJD1C, JPH2, JPH4, KALRN, KAT14, KAT2B, KAT6B, KATNBL1, KBTBD12, KBTBD8, KCNB1, KCNH5, KCNIP1, KCNK1, KCNK15, KCNK9, KCNMB1, KCNT1, KCNT2, KCP, KCTD16, KCTD7, KDM1B, KDM2A, KDM3A, KDM3B, KDM4C, KDM5A, KEL, KHDC3L, KHDRBS3, KHK, KIAA0319L, KIAA0586, KIAA0753, KIAA1217, KIAA1549L, KIDINS220, KIF20A, KIF21B, KIF26A, KIF26B, KIF27, KIF2A, KIF2B, KIF4B, KIF7, KIF9, KIFBP, KIR3DL2, KLF16, KLHDC10, KLHDC4, KLHL1, KLHL10, KLHL18, KLHL25, KLHL27, KLHL29, KLHL33, KLRF1, KMT2A, KMT2C, KMT2D, KMT2E, KMT5C, KNG1, KPLCE, KPNA6, KRABD3, KRT10, KRT15, KRT32, KRT34, KRT5, KRT72, KRT78, KRT8, KRTAP10-6, KRTAP26-1, KRTAP4-7, KSR1, KYAT1, LAIR2, LAMA1, LAMA3, LAMA4, LAMB1, LAMB3, LAMC1, LANCL1, LAT, LAT2, LATS2, LCA5L, LCN12, LCP1, LCP2, LDB1, LDB3, LDHB, LDLRAD1, LEMD3, LGALS2, LGSN, LILRA2, LILRA6, LIMCH1, LIMK1, LIMK2, LIN54, LMAN1L, LMBR1L, LMBRD1, LMLN, LMNA, LMOD3, LMTK2, LNPEP, LONP2, LPAR1, LPAR3, LPIN2, LPL, LRIF1, LRIT2, LRP1, LRP12, LRP1B, LRP2, LRP3, LRPPRC, LRRC1, LRRC37A3, LRRC3C, LRRC4, LRRC51, LRRC53, LRRC66, LRRC7, LRRC70, LRRC71, LRRCC1, LTAP1, LTBP1, LTBP3, LTK, LUZP2, LY75-CD302, LYPLAL1, LYSMD4, LYST, MACF1, MACO1, MAG, MALT1, MAN1A2, MAN2C1, MANSC4, MAP10, MAP1A, MAP2, MAP2K2, MAP2K4, MAP2K7, MAP3K4, MAP3K7, MAP4K2, MAP4K4, MAP7D1, MAP9, MAPK10, MAPKAPK2, MAPKAPK3, MARCHF5, MARCHF8, MARS1, MAS1L, MASP1, MBL2, MBTD1, MCC, MCF2L, MCIDAS, MCM9, MCPH1, MCUB, MDH1, MDN1, MECOM, MED20, MED31, MEDAG, MEGF6, MEIS2, MEOX2, MERTK, METTL25B, METTL2A, METTL6, MFRP, MGA, MGAM, MIA3, MICAL3, MICU2, MIEF2, MIGA2, MIOS, MITF, MKI67, MKKS, MKLN1, MKRN1, MKS1, MLH1, MLIP, MLPH, MLXIPL, MMP23B, MMP26, MMRN2, MMUT, MN1, MNDA, MNX1, MOCS1, MON1A, MORF4L1, MRGPRF, MRGPRG, MROH2B, MROH9, MRPL1, MRPL21, MRPL3, MSH5, MSX1, MT1E, MT3, MTA2, MTARC1, MTCL3, MTIF3, MTMR14, MTO1, MTOR, MTR, MTTP, MUC17, MUSK, MYB, MYCBP2, MYH1, MYH15, MYH2, MYH4, MYH6, MYH7, MYH7B, MYH8, MYH9, MYLK, MYO15A, MYO15B, MYO18A, MYO18B, MYO1C, MYO3B, MYO5B, MYO6, MYO7A, MYO9A, MYOM3, MYOZ3, MYPN, MYRF, MYSM1, MZF1, N4BP2, N4BP2L2, NAA16, NAALAD2, NACA, NALCN, NAT16, NAV1, NAXE, NBAS, NCALD, NCAPG2, NCKAP5, NCOA1, NCOA3, NCOA6, NCOR2, NDFIP2, NDNF, NDST4, NDUFA10, NDUFAF4, NDUFAF7, NDUFS8, NEBL, NECAB1, NECAB2, NECTIN2, NEDD1, NEDD8, NEDD9, NEFM, NEK1, NEMF, NEU2, NEUROD1, NF1, NFASC, NFKBIL1, NFX1, NGFR, NHERF1, NID1, NIPA1, NIPBL, NIPSNAP1, NKX2-5, NLRC4, NLRP5, NMD3, NME8, NOBOX, NOCT, NOS1, NOS1AP, NOS2, NOSTRIN, NOTCH1, NOTCH4, NPAP1, NPAS2, NPC1, NPEPPS, NPHP3, NPIPB11, NPL, NPPA, NPR1, NPR3, NPY4R, NR2F6, NRCAM, NRDE2, NRIP3, NRP1, NRXN1, NSMAF, NT5C1B-RDH14, NT5DC3, NT5DC4, NTM, NTN1, NTN3, NTNG2, NTRK2, NTRK3, NTS, NUCB1, NUDCD1, NUDT13, NUDT9, NUP133, NUP160, NUP210, NUP214, NUP93, NUP98, NUS1, NUTM2E, NVL, NXN, NXPE4, NXPH2, OBSCN, OC90, OCSTAMP, ODAD2, OGDH, OGDHL, OGFOD2, OIT3, OMD, OPN3, OPTN, OR10C1, OR10H5, OR10Q1, OR11H4, OR14C36, OR1G1, OR1L1, OR1S2, OR2A2, OR2B11, OR2L13, OR2M2, OR2M3, OR2M7, OR2T4, OR4C11, OR4C15, OR4C5, OR4D11, OR51M1, OR51S1, OR52E8, OR52N2, OR5J2, OR5K4, OR5T2, OR5W2, OR6C74, OR6T1, ORC6, OSBPL5, OSCP1, OSGEPL1, OSGIN1, OSGIN2, OSR1, OTOF, OTOG, OTOGL, OVGP1, OXER1, P2RY12, P2RY14, P3H1, P3H2, P3H4, P4HTM, PABPC1, PABPC1L, PADI2, PADI4, PALLD, PAN3, PAPOLB, PAPPA2, PAQR5, PARN, PARP8, PARVA, PAX2, PAX3, PAX5, PAX6, PAXIP1, PBRM1, PBX4, PCBP3, PCDH12, PCDH15, PCDH17, PCDHB10, PCDHB12, PCDHB15, PCDHB3, PCDHB7, PCDHB8, PCDHGA11, PCDHGA12, PCIF1, PCLO, PCNX2, PCNX4, PCP4, PCSK5, PCYOX1, PDE10A, PDE1A, PDE2A, PDE3A, PDE4DIP, PDE7B, PDIA3, PDIK1L, PDK4, PDX1, PDZD7, PEA15, PEMT, PER2, PERP, PEX11B, PEX14, PEX5L, PFKFB2, PFKP, PGAP6, PGCKA1, PGGHG, PGGT1B, PGM2, PGM5, PHACTR1, PHACTR2, PHACTR3, PHACTR4, PHF20L1, PHF21A, PHF3, PHLDB1, PHLDB2, PHLPP1, PHPT1, PHRF1, PHYHIPL, PIBF1, PIGK, PIGN, PIGR, PIK3C2B, PIK3C2G, PIK3C3, PIK3CA, PIK3IP1, PIM3, PIP5K1C, PITPNM3, PITX2, PKD1, PKD1L1, PKD1L2, PKHD1, PKHD1L1, PKLR, PLA2R1, PLAGL1, PLB1, PLCB3, PLCB4, PLCD4, PLCG1, PLCL1, PLCXD3, PLEC, PLEKHB1, PLEKHG1, PLEKHG4B, PLOD3, PLXDC2, PLXND1, PM20D1, PMEL, PMF1, PNLDC1, PNLIPRP3, PNPLA7, PODXL2, POGZ, POLD1, POLH, POLR1F, POLR2L, POLR3E, POM121L12, POMT2, PON3, POPDC2, POT1, POU2F1, POU3F3, PPA1, PPARA, PPARD, PPDPF, PPFIA1, PPFIA3, PPIE, PPIF, PPIL2, PPIP5K2, PPP1R10, PPP1R13L, PPP1R16A, PPP1R3A, PPP1R9B, PPP2CB, PRDM16, PRELP, PREX1, PRKAR1A, PRKAR1B, PRKAR2A, PRKCD, PRKCZ, PRKN, PRLHR, PRMT2IP, PRMT3, PRMT8, PROC, PROM2, PROX1, PROX2, PROZ, PRPF8, PRPH2, PRR16, PRRC2A, PRRT4, PRSS27, PSD4, PSG11, PSG7, PSG9, PSMB5, PSMC2, PSMC5, PSMD5, PSMG4, PTEN, PTGER3, PTH2R, PTK2, PTK2B, PTMA, PTPN11, PTPN13, PTPRD, PTPRE, PTPRG, PTPRM, PTPRN, PTPRO, PTPRQ, PTPRT, PXDNL, PYGB, PYGM, PYGO2, PZP, QRICH2, RAB33B, RAB36, RAB3IL1, RAB6B, RABGAP1L, RADIL, RAI1, RANBP2, RANBP6, RAP1GAP, RAPGEF4, RAPGEFL1, RARA, RARG, RASA1, RASGEF1C, RASGRF1, RB1, RBBP8, RBFA, RBFOX2, RBL1, RBM14-RBM4, RBM15, RBM20, RBM39, RBPJL, RC3H2, RCC1, RECK, RECQL5, REEP5, REM1, RETREG2, REV3L, REXO1, RFC3, RFX2, RFX5, RFXANK, RGL1, RGPD3, RGPD4, RGS13, RGS5, RGS7, RHAG, RHOBTB3, RHOJ, RICTOR, RIMS1, RIMS4, RINL, RIPK2, RIPOR2, RIPOR3, RLF, RNASET2, RNF10, RNF11, RNF135, RNF141, RNF180, RNF216, RNF222, ROBO2, ROBO3, ROBO4, RP1L1, RPE, RPL10L, RPL11, RPL23A, RPL3, RPL5, RPL7A, RPLP0, RPRD2, RPS24, RPS6KA2, RPS6KC1, RPUSD1, RRM2, RRP15, RSU1, RTEL1, RTP1, RUFY4, RWDD3, RXFP3, RXRG, RYR2, SACK1B, SACK1C, SALL2, SALL3, SAMD1, SAMD12, SAMD8, SAMD9, SASH1, SAXO1, SCAF1, SCAF8, SCAPER, SCARA5, SCEL, SCG2, SCGB1D1, SCML4, SCN10A, SCN3A, SCNN1D, SCUBE1, SCYL3, SDC2, SDC3, SDCBP, SDCCAG8, SDE2, SDHA, SDK2, SEC16A, SEC16B, SEC23IP, SEC31A, SELENBP1, SELENOI, SEMA3C, SEMA3E, SEMA5A, SEMA6C, SENP2, SEPHS1, SEPTIN10, SEPTIN14, SEPTIN9, SERINC3, SERPINA1, SERPINB3, SERPINB4, SERPINF2, SETD1A, SETD1B, SETD6, SETD7, SETDB1, SF3B4, SFI1, SFSWAP, SH2B2, SH2D7, SH3TC2, SHANK2, SHF, SHISA3, SHLD2, SI, SIGLEC1, SIGLEC6, SIGLEC8, SIN3A, SIPA1L2, SIRPG, SIX1, SKIC3, SKIDA1, SKIL, SKOR2, SLC11A1, SLC11A2, SLC12A2, SLC12A4, SLC12A5, SLC12A7, SLC15A2, SLC16A10, SLC17A1, SLC17A2, SLC1A3, SLC20A2, SLC22A11, SLC22A4, SLC24A1, SLC25A19, SLC26A9, SLC27A2, SLC28A1, SLC2A10, SLC2A14, SLC2A4, SLC30A1, SLC33A2, SLC35F4, SLC35G2, SLC38A10, SLC3A1, SLC3A2, SLC40A1, SLC45A1, SLC45A2, SLC4A7, SLC4A8, SLC4A9, SLC5A3, SLC60A2, SLC67A2, SLC6A15, SLC6A4, SLC6A5, SLC6A9, SLC7A1, SLC8A2, SLC9A8, SLC9C2, SLCO4A1, SLCO4C1, SLCO6A1, SLF2, SLIT2, SLITRK1, SMAD6, SMC1B, SMCO2, SMG7, SMIM35, SMO, SMURF1, SMURF2, SMYD2, SMYD3, SNAP47, SNAP91, SNRNP200, SNX11, SNX24, SNX29, SOCS7, SOD1, SON, SORBS1, SOWAHA, SOX17, SP100, SP6, SPACA1, SPAG17, SPATA31C1, SPATA31D1, SPDYE3, SPEF2, SPEG, SPEN, SPG11, SPG21, SPINK2, SPINT1, SPINT3, SPRN, SPTA1, SPTLC1, SPTLC2, SQSTM1, SRCAP, SREBF2, SRGAP1, SRP68, SRPK2, SRRM1, SRRM2, SRRM3, SS18L1, SSRP1, SSTR5, ST14, ST18, ST3GAL2, ST3GAL3, ST8SIA3, STAB1, STAC, STARD3, STARD4, STARD7, STARD9, STAT1, STBD1, STEAP1, STEAP4, STK24, STK31, STON1, STOX2, STRA6, STUM, STX17, STXBP1, STXBP4, STXBP6, SUGP2, SULF2, SULT1E1, SUMF2, SUPT16H, SUPT3H, SUPT4H1, SUSD2, SUSD4, SVEP1, SYCP2, SYN2, SYNC, SYNE1, SYNE3, SYNE4, SYNGAP1, SYNM, SYT17, SYT6, SYTL1, SZT2, TAB1, TACC2, TACC3, TAF1L, TAP1, TAPBP, TARBP1, TARS1, TAS2R20, TAS2R5, TBC1D10B, TBC1D10C, TBC1D9, TBK1, TBL2, TBX1, TBX18, TBX20, TBX6, TCF23, TCF24, TCF3, TCHH, TCOF1, TCP11, TDRD15, TDRD7, TDRD9, TECTB, TEN1, TENM2, TENM3, TERT, TET2, TEX26, TF, TFIP11, TFPI, TFRC, TG, TGFB2, TGFBI, TGM2, TGM6, THBS3, THEMIS, THSD4, THSD7A, TIAM1, TIAM2, TIE1, TIMP4, TIPRL, TKTL2, TLN1, TLN2, TLR6, TLX1, TM9SF2, TM9SF4, TMC4, TMCC1, TMCC2, TMED10, TMEM120A, TMEM132E, TMEM176A, TMEM208, TMEM221, TMEM232, TMEM237, TMEM243, TMEM26, TMEM39A, TMEM67, TMPRSS3, TMPRSS7, TMT1B, TMTC2, TMUB1, TNFRSF11B, TNFRSF14, TNIP3, TNKS, TNRC18, TNRC6A, TNS1, TNS3, TOB1, TOGARAM1, TOP2A, TOX, TP53, TP53BP1, TPH1, TRAF3IP2, TRANK1, TRAPPC12, TRAPPC8, TRARG1, TRDN, TRIB2, TRIM32, TRIM48, TRIM50, TRIM51, TRIM9, TRIO, TRIOBP, TRIP4, TRPC3, TRPM6, TRPS1, TRRAP, TSC22D2, TSHZ2, TSHZ3, TSPYL6, TTBK1, TTC1, TTC14, TTC27, TTC3, TTC38, TTC39B, TTC39C, TTLL5, TTN, TTYH2, TUBB1, TUBGCP3, TULP4, TUSC1, TUT7, TXLNB, TXNDC2, TYSND1, U2SURP, UBE2E1, UBE2M, UBE3B, UBFD1, UBN2, UBOX5, UBR2, UBR3, UBTF, UCHL1, UFD1, UFL1, UGT1A8, ULK1, ULK4, UNC5A, UNC5B, UNC5C, UNC5D, UNC79, UNC93B1, UNCX, UQCC1, UQCC2, UQCR10, UQCRQ, URAD, URB1, UROC1, USF3, USH2A, USHBP1, USP16, USP24, USP31, USP32, USP33, USP40, USP5, USP54, UST, UTP15, UTRN, UVRAG, VARS1, VASN, VAV3, VCPIP1, VENTX, VGF, VN1R4, VPS13A, VPS16, VPS39, VPS54, VPS8, VSIG10, VSTM2A, VSTM2B, VSTM4, VWA5A, VWA5B1, VWA5B2, WBP11, WDFY3, WDFY4, WDHD1, WDR11, WDR12, WDR17, WDR26, WDR3, WDR7, WDR72, WDR77, WDR86, WDR97, WEE1, WIZ, WNK1, WNK2, WNT10A, WNT2, WNT6, WNT7B, WSB2, WT1, WTIP, XCR1, XIRP1, XIRP2, XKR6, XPA, XPO7, XPR1, XYLT2, YAF2, YEATS2, YLPM1, YTHDC1, ZAN, ZBBX, ZBED6, ZBTB16, ZBTB20, ZBTB5, ZC3H12C, ZC3H15, ZCCHC24, ZCWPW2, ZDHHC20, ZEB2, ZFHX2, ZFHX3, ZFP36L2, ZFP64, ZFPL1, ZFPM1, ZFPM2, ZFYVE27, ZFYVE9, ZHX3, ZMIZ2, ZMYM1, ZMYND15, ZMYND8, ZNF106, ZNF148, ZNF16, ZNF197, ZNF257, ZNF28, ZNF281, ZNF292, ZNF300, ZNF335, ZNF345, ZNF358, ZNF37A, ZNF43, ZNF438, ZNF439, ZNF441, ZNF445, ZNF474, ZNF479, ZNF48, ZNF493, ZNF512B, ZNF527, ZNF541, ZNF550, ZNF564, ZNF57, ZNF594, ZNF622, ZNF648, ZNF662, ZNF672, ZNF689, ZNF691, ZNF721, ZNF724, ZNF727, ZNF729, ZNF761, ZNF768, ZNF775, ZNF790, ZNF791, ZNF792, ZNF800, ZNF835, ZNF845, ZNF865, ZP2, ZP4, ZPLD1, ZSCAN1, ZSWIM4, ZSWIM9, ZXDC
